Paper: PMC6287114
Gene lists read by software from the paper's tables and supplementary files (Rummagene). Names were converted to human gene symbols, whatever the organism studied; row order is not kept.

Column: fgene-09-00573.nxml--Gene
Caption: and A_23_P44366 [P = 4.39E-03 and log2(fold change) = 0.74], and A_23_P314760 [P = 1.**5**]  Gene expression analysis of 15 genes regulated by rs7805747 using CKD gene expression datasetPRKAG2TMUB1AGAP3XRCC2WDR86-AS1GIMAP1WDR86NOS3SLC4A2TMEM176AFASTKGIMAP5KCNH2TMEM176B
Genes (13): WDR86 SLC4A2 AGAP3 FASTK GIMAP5 NOS3 TMEM176A PRKAG2 KCNH2 GIMAP1 TMEM176B TMUB1 XRCC2
